Paper: PMC8340111
Gene lists read by software from the paper's tables and supplementary files (Rummagene). Names were converted to human gene symbols, whatever the organism studied; row order is not kept.

Column: main.nxml--Target
Caption: coupled receptor 87 (GPR87) (e.g., lung cancer and mesothelioma) [24], as shown in the **Table 1**  Target molecules for near-infrared photoimmunotherapyTumor antigenEGFRHER2PSMACEAMSLNGPC3CD20TROP2DLL3PDPNGPR87PD-L1Cancer stem cellCD44CD133Immune cellCTLA4CD25
Genes (13): CD274 CD44 CTLA4 DLL3 EGFR ERBB2 FOLH1 GPC3 GPR87 MSLN PDPN PROM1 TACSTD2
